Source: Rummagene, which extracts columns of genes from supplementary tables. Genes are given as human symbols even where the study used another organism, and not in the table's order.

Genes (17): HBD MS4A1 PTPRC GYPA CLEC10A CD79B FCER1A CD68 CD14 KLRD1 CD3D CD79A NKG7 CD2 GNLY FCGR3A CD3E
Column: 41598_2025_17406_MOESM1_ESM.xlsx-TableS1-Table_S1_Celltype_annotations

Genes (622): ADGRE5 ADD3 IL7R SLC7A7 PDK4 APRT UCP2 PPIF NLRC5 FHIT SSBP3 CSNK1G2 HCST PPHLN1 HSD17B11 NAPRT COMMD7 ARLN LILRA5 OST4 CD84 TKT CHD4 PELI1 CD37 TSTD1 TMC8 GPNMB CCR7 CD3D PILRA YPEL5 ARHGAP30 SNAP23 ARPC5 ANXA11 STAG3 RIPOR2 LAMTOR1 TPST2 EEF1A1 VPS28 BID SH3BP1 GCH1 EFHD2 CHMP4A EZR LST1 MYBL1 FSAF1 CASP8 PLEK NAGK PIK3IP1 BANK1 RORA SELL IRF1 EAF2 ZFP36L1 S100A8 CALM1 STK24 MBNL1 MYADM CALHM6 RNH1 ODF2L S100A6 RPL28 FPR1 DHRS7 PRKCB ITGA4 NUP214 XBP1 GATAD1 RNASET2 GZMM PRDX1 YBX3 HLA-C PTPRE CALM2 PSMB9 RNPS1 YWHAZ OGFRL1 CDC42 FERMT3 NLRP3 CX3CR1 NFKBIA RGS2 TAGLN2 RUNX3 RALY PSMB1 MX1 CST7 ANXA2 VEGFA COA1 SECTM1 APBB1IP RPS20 CLEC2B TPR PRAM1 TMEM230 PARP14 ITGB7 ARPC3 SLC2A3 MYL6 SRP14 NDUFA2 CPVL CTSD EEF2 IL32 PRKCD FPR3 COTL1 PPDPF CASP4 CYP1B1 LSP1 PLCB2 STK17B CLEC7A CKLF SH3BP5 PF4 KLF6 GNPTAB GHITM CARMIL1 MGAT5 IL2RG SRP9 CD79B UBB ACTN1 RTN4 ISG15 CPNE1 TNFRSF1B ARPC4 GPBAR1 SYS1 CSF1R GBP2 LRRC25 LIPA PAG1 HOPX PIAS2 ID3 CSTB CHST15 EIF3G IRS2 IGSF6 IQGAP1 SP110 CDC25B SLC25A3 ERICH1 VAMP5 SCPEP1 KLRG1 CD82 SLC35E3 OAS1 EIF3D ANXA6 MNDA NKG7 PDE4B IFI6 ICAM2 SSH2 NOTCH2 YWHAQ CD14 JUND JUN TRMT112 AP2M1 SYNE1 BAZ1A BASP1 ZNF652 OPTN YPEL2 BRK1 VSTM1 RBL2 NDUFS8 RPL13A TMC6 TMEM259 UBE2R2 HCK RILPL2 VIM CD48 STK10 RAC2 TMBIM6 NAMPT S1PR4 DAB2 YWHAB TCIRG1 LAT2 TRABD2A S100A10 CREB5 CSK ZNF107 CASP1 CMC1 MAP3K3 KLRD1 STX10 GNPDA1 ABCA1 CD83 LYZ CRIP1 STAB1 ATP5F1A DAZAP2 SPI1 ICAM1 MATK HMOX2 TBCB C12orf75 ARF6 FNDC3A CHCHD2 SRGN SHISA5 MX2 AKNA ALDOA BTG1 CD163 GADD45B ARF5 RCSD1 MAF HAGHL CST3 CCNY BST2 VNN2 DYNLRB1 RNASE1 CDKN1A ADCY7 RABGAP1L ITGAL S100A11 MYD88 PYGL DRAP1 EHBP1L1 RIPK2 ARL6IP5 RPL10A EVI2A UBE2L6 ARL4C FGFBP2 TREM1 FOXN3 CTSS CD33 IFITM3 PDLIM1 PLXNB2 HNRNPF C19orf38 HNRNPH1 ZEB2 CPM NAA38 MIS18BP1 ENO1 LHPP MBD2 BTG2 GNLY SLA LPGAT1 CIB1 MAP3K11 ARHGAP25 CD74 MEF2C MS4A7 GNG2 MACF1 TMEM50A MT2A TMED9 G0S2 CLEC12A CAMKK2 IFITM2 PSMB10 PLEKHO1 PLXDC2 SMIM26 SERPINB1 LAPTM5 RBM38 CD53 TLN1 NCF2 RPS6KA1 MYO1F FIS1 TAGAP GM2A TOB1 ZNF467 GBP1 CTSC FUCA1 BSG LRRFIP1 EPB41L3 TIFA IFITM1 MS4A1 CCDC88B RASGRP1 FAM177B PIGBOS1 HLA-DMA HIGD2A RPL13 KDM7A NCKAP1L CCT3 ACAP1 PSAP CSF3R OSCAR CD52 SELPLG GBP5 DNASE2 FCN1 LY6E ENSA CYFIP2 IL10RA PRKCH LCP1 PRMT2IP SMAP2 ZNF91 CNN2 CD300E MAML2 PSMB8 GTF3A LYST FNBP1 CD7 GUK1 PTGER2 ICAM3 IQGAP2 MS4A4A FBXL5 LAP3 CTSB CAPNS1 SLC11A1 CAPZB PSME1 EXOSC6 KLRB1 SKIL PASK UBE2I GLRX BCL2A1 BRD4 SLCO3A1 CTSW HLA-F THEMIS2 TBXAS1 HSPA5 LITAF GSTP1 FCGR2A CD81 VAMP8 NOP53 MIER1 RNASE6 VASP IL4R IFI16 NUMB OAS2 FLI1 LGALS1 XRCC6 SELENOT NLRP1 CFD TAF7 PTPN4 SH3BGRL3 PTGIR NDUFB2 RNF167 TMEM154 CD22 HIF1A TSPO JAML SYNE2 APOL6 NCF1 CSRNP1 G3BP2 LYAR CXCL8 ANKRD26 RAP1B STAT4 HLA-DPB1 IDH1 BRD7 IER3 SPOCK2 GAPT TBC1D10C EMP3 DDX60L NFATC3 ANXA1 MTDH SERPINA1 PRR13 MED4 CLEC4E TNFRSF25 TNFSF13B MPEG1 DOCK8 RPL27A FKBP11 CLN5 SESN1 RIOK3 FCER1G SAMD3 PLAUR THEM4 MGLL IER5 ALOX5 BIN2 JAK2 LYL1 PYHIN1 XAF1 ARRB2 SH3BP2 FCER2 ARPC1B LILRB3 ABRACL UBA52 CANX NPL ARHGAP18 CD6 GZMA STAT1 TNFAIP2 NCOA1 RRBP1 UBC DSTN APOBEC3G NFKBIZ CD300A ITM2B ZYX TMBIM4 GLMP IL1B ARHGAP15 GZMK CARD16 NOSIP ZNF397 DOK2 KDM6B MCL1 LGALS2 PIM1 FGR PRDX5 PHF3 LAMTOR4 GLG1 CSTA PTGS2 IFI44L CALM3 SHKBP1 GCA DNAJB1 PPP1CB PIP4K2A GIMAP4 GZMH COX6B1 POLR2L PLPP5 AHNAK SKAP1 CD8A GBP4 IFI35 HSD17B4 HSP90AA1 PPP1R15A TCF7L2 PARK7 BIN1 ACP5 OAZ2 AKAP13 LILRA2 HLA-A METRNL TRIM52 LILRB2 PRF1 EPSTI1 TNFAIP3 LY86 HSP90B1 PLA2G7 THBS1 ITGB2 SF3B5 GIMAP5 CD247 ARHGAP24 MYO1G TRIM22 RPL17 S100A9 RNMT ARHGAP45 CITED2 NRGN INTS6 OTUB1 JUNB CD44 CTSL APMAP IRF7 SUN2 HLA-B TNFRSF14 RBM43 RNF166 HVCN1 PKN1 TXN SSU72 TSC22D4 ALOX5AP SAMSN1 TNFSF10 CAST RPS9 GSTK1 SCP2 SNX2 FGD2 SULF2 TYMP RBCK1 BCL2 CCND3 ISG20 VSIR FGL2 ENG HCLS1 PGAM1 CD63 PAK1 C3AR1 CSGALNACT1 LCP2 CYBA CPPED1 TULP4 DDX39B FAM89B CALR
Column: 41598_2025_17406_MOESM2_ESM.xlsx-TableS4pleiotropy-Unnamed_3; 41598_2025_17406_MOESM3_ESM.xlsx-TableS5heterogeneity-Unnamed_3

Genes (1131): RBM8A PSMB4 ANKRD44 FLT3LG CCNL1 FGL2 RAB24 PLAUR RPS20 HLA-DPA1 IK UBXN1 TPST2 SKIL IL4R JTB NDUFB2 ANXA6 ARHGEF1 CASP8 LGALS2 IFITM2 PIM1 FGD2 ITGB2 FCN1 RPL18A TERF2IP SSBP3 IQGAP2 TSPAN14 NLRC5 HNRNPUL1 STAT4 MZT2B SLC2A4RG NR4A1 ALOX5 ZBTB16 TAGAP MED4 NUCKS1 VPS28 PRDX1 RASAL3 ARPC5 KLRG1 VSIR PFN1 PTPN18 ACP5 POMP ALOX5AP TNFRSF25 PAIP2 CUTA TAPBP EEF1G SYS1 ARHGAP27 SLC35E3 FUCA1 S1PR4 GZMM IDH2 LAP3 LRRC25 NBPF14 ITM2A NCKAP1L SCPEP1 CAP1 SLC7A7 AURKAIP1 SCML1 LYZ PSME2 SSB SUN2 NMI PELI1 NCOA4 TWF2 HLA-E DAZAP2 MT-ND5 SYNE1 PLXNB2 CYP1B1 SLIRP AQP3 SH3BGRL3 LPGAT1 PLPP5 BBLN PKM SNRPB MICOS10 CTSS ADD3 ARL4C CD69 NUMB SYNE2 HSPA5 RNH1 ARHGDIA PURA ITGB7 MAML2 CD8A IFI6 UBE2L3 MBD2 NHP2 THEM4 KDM6B SIGIRR PRR13 EIF3D UCP2 IL2RG CD82 NDUFS7 BZW1 S100A4 IL17RA COX5B PSMC5 NKG7 ISG20 EIF3E APMAP NDUFA3 MOB1A ARF6 GCHFR CD37 RHOG CSF2RA PTPRC CCDC85B URI1 CD300E NOP53 ACTN1 STK17B ARHGAP24 EID1 GABARAP CTSB HSP90B1 ERICH1 MAF CITED2 ARID4B CCL4 CLIC1 EIF4A2 RAP1A PTP4A2 CAPZA1 BASP1 GAPDH ATRX CYB561A3 RBM12B IL7R OTUB1 MARCKS TRABD2A DOCK8 PF4 PHIP TAX1BP1 OAZ1 RIPOR2 BCL2 CREB5 C19orf38 GM2A TMEM59 IL32 BTG1 ANKRD13D NCOR2 EPB41L3 PSME1 PRMT2IP GATAD1 SHPRH ARPC2 SNU13 HLA-B DNAJC8 PRKCD FAM89B ANXA11 ID2 PTPRE ATG3 TMED2 IFI35 CDC25B HSD17B11 TUBA1B GZMH PIK3AP1 MATK NPL PSMD8 PTGER2 PSMB3 BOD1L1 DYNLT1 HLA-DRA FNDC3A PTPN4 THOC2 TARS3 CPVL XRCC6 EIF4G2 ICAM1 SERPINB1 HIF1A GIMAP4 UBE2L6 STK10 ZNF791 ZNF91 LAT SERBP1 TMEM259 GPBAR1 CD163 PDLIM1 FBL RPS17 DHRS7 CCT7 RNASE1 AKAP9 PSMA7 IER2 EDF1 SECTM1 ARL6IP5 ZBTB7A UFC1 GNAI2 TSC22D3 THAP5 IER3 BCL2A1 MAZ EXOSC6 TMBIM4 PSMB9 ICAM3 RPS21 CALHM6 KLRB1 MT-ND2 CAMK4 CPNE1 KLF2 CD247 CHCHD2 ATP5MC3 TLE5 NDUFB8 DOK2 CFL1 CD22 LAMTOR1 TSC22D4 IFITM3 RPL23A PRELID1 SERF2 VEGFA RPS18 ANKRD11 CYFIP2 BCLAF1 CD52 PSMB10 ODF2L ITGB1 CMC1 POU2F2 HSPA8 TAOK3 GPNMB MPEG1 MYO1F CD99 EZR TAGLN2 RILPL2 TYROBP MEF2C PYGL ELOB AIP ZNF708 DYNLRB1 GIMAP5 NFKB2 OST4 FYB1 RAP1B SLC11A1 RAB5IF SELPLG TRIM73 TMEM50A GBP5 ATF6B RPL13A ACTN4 CD74 GZMK APOBEC3C NFKBIZ CLEC12A NFKBIA RPL37A PLA2G7 COTL1 BRD4 TRA2B NDUFB10 LMAN2 SELENOP JUNB GPSM3 DDX5 HSP90AB1 C12orf75 RNF115 PLAC8 SET PIP4K2A TREM1 PPP1R12A ISG15 CIMAP1B CCDC88B LYN MBNL1 GNLY TCIRG1 CARS2 SORL1 RALY ATP5F1A ANXA2 SCAND1 NRGN TPR CALM2 CPM RPL27A SH3BP5 FBXL5 ARHGAP25 RHOF CHD1 C1QBP LYAR PSMB7 TBCB EVI2B MAP4K4 NOTCH2 SAMD3 HNRNPK RRBP1 ADORA3 FLI1 STAB1 HNRNPA0 FKBP11 CXCR4 ACTB GUK1 FAM177B HLA-C CD44 HSPA1A ZFP36L2 LIPA SHKBP1 PHF3 NHERF1 KLRD1 LCP2 H3-3A PMAIP1 NDUFS8 EIF4H DUSP1 RNASET2 OSCAR CASP4 LY6E CSTA TCF7L2 SRI GADD45B JAK2 DSTN SH3KBP1 VSTM1 APRT ZFP36 ITGA4 NBEAL2 TOP1 ATP5F1B GNB1 SLC25A6 EIF3A CD164 OSTF1 PSMA4 RAB27A LCP1 ARRB2 TPT1 PASK NLRP1 CSGALNACT1 PPP1R18 MYL12B EEF2 TRIM52 HNRNPF SOD2 OAS2 CD63 PPP1CA TIFA ENG EHD1 PDE4B FOXN3 YWHAB VAMP5 ZBTB38 RPL4 OPTN ATP5F1E PPP1CB STAT2 NDUFA2 IRF1 TAF7 EEIG1 SPPL2B BIN2 ARPC5L ZNF652 COMMD7 CFD RNASE6 POLR3GL XAF1 YPEL5 RNF167 MCL1 CSTB SPOCK2 SRSF2 DDIT4 TPM3 PNRC1 GZMA DNASE2 TMEM258 ARHGAP30 RBL2 S100A9 ERH IRS2 WDR1 RNF166 SLC25A3 TLN1 SPN CTSD CFP SRSF11 MACF1 ZNF397 SH3BGRL EIF5A PIK3IP1 RPL28 MYH9 CYBA SEC61B RPL37 TMSB4X CCR7 PLP2 KRTCAP2 NIFK LAMP1 PPP1R14B DNAJB1 IFI44L IGSF6 ATP5MC2 TGFB1 GSTP1 MYD88 ANP32E EVI2A HNRNPD RAB7A SMIM26 CHST15 SNRPF CST3 FPR1 SLC2A6 VIM SKAP1 ENO1 LILRA5 LITAF SMAP2 RPL41 CANX SEC61G SP110 RPL31 RPS29 ENSA NDUFA11 LGMN TMEM154 RPL35 NCF2 LCK NDUFS6 EMP3 IFITM1 FCER1G RNMT ZNF141 ALDOA BAZ1A CHMP2A UTRN TECR EGR1 MAP3K3 FBXW5 PTGIR GZMB FCGR2A CSF3R CARMIL1 GLRX VPS29 RIPK2 PCBP1 WIPF1 SPI1 BIN1 SUMO2 MS4A7 FMNL1 ATP5IF1 SRSF9 WAS RGS19 ATP1A1 GHITM CALR KDM7A COX6C MYBL1 TXN PSMB8 HSD17B4 GCA CX3CR1 THEMIS2 MLLT6 CD84 CAPZB NOSIP NDUFB1 CORO1A CD83 RPL17 YBX3 SYTL3 SSBP4 STK17A MT2A SELL MT-CO2 CCNY LYST IDH1 SF3B5 FKBP5 CD300A PIGBOS1 RPS11 ADGRE5 MOB3A ABHD12 ZEB2 PPHLN1 PRDX5 TMED9 MGAT5 MT-ATP6 LDHA SESN1 STK24 HNRNPR DDX39B HSPA9 ARF1 EFHD2 PRAM1 CSNK1G2 LAT2 COX5A CIB1 CAPNS1 MIER1 PDLIM2 FTL NDUFB3 MYL12A RCSD1 P2RY8 ATP5PB DDX21 TNFAIP3 IL1B CALM1 WARS1 ACTR3 FBXO22 RBM38 TKT M6PR ACAP1 NCOR1 ROCK1 CAST RPS25 HMOX2 ZFP36L1 RPS6 MSRB1 ARPC3 LAMTOR5 TSPO FIS1 CASP1 HSP90AA1 SNX2 UBC MT-ND4L ZNF467 UNC93B1 CAPN2 RPS4Y1 DAB2 HNRNPA2B1 GIMAP1 MYL6 HSPE1 ATP6V0E1 BST2 NDUFC2 ARHGAP18 ABCA1 ABRACL PSMA5 NEDD8 DAD1 ARL6IP1 GCH1 PABPC1 SAP18 RAB3D SSH2 SAT1 PYHIN1 CD6 OAS1 SLC2A3 USP15 MS4A1 SLC25A5 GLG1 BANK1 RNF19A LY86 GLMP FCER2 CXCL8 IRF7 FKBP8 HOPX VNN2 ARF5 MT-ND1 RBM39 MT-ND4 EIF3G PKN1 SMC3 ARHGAP4 UBL5 ANXA1 P4HB IFI16 CD7 PLEK KLHL24 CIRBP PRPF40A CHD4 ZNF107 CRIP1 VSIG4 COX6A1 JUN COXFA4 HLA-DRB1 KLF6 ARLN SELENOF MIF RBM43 PTPN6 CST7 METTL9 HNRNPH1 LGALS1 PDIA3 GBP1 MTDH NFATC3 PRF1 TSTD1 RPL38 ADCY7 STX10 MNDA CD14 CAMKK2 PAXX TMEM230 TNFAIP2 ATP5MF YWHAZ RGS2 PILRA CLN5 MAP3K11 FPR3 CCDC12 ABHD17A MIS18BP1 ARHGDIB CTSC MYO1G PSMB1 LILRB2 ITGAL DBI SSR4 TBXAS1 RPS19 HCST IER5 GBP2 ATG16L2 TAF10 HNRNPA1 CLEC2B SYTL1 TULP4 ATP6V1F LYL1 STAT1 TBC1D10C STX11 RABGAP1L LHPP COX7B HLA-DPB1 ZYX PLCB2 PTGS2 HCLS1 NADK MAP2K2 PLEKHO1 RPL21 CSRNP1 RPS27L TNFSF13B SRP14 COX8A ORAI2 GRK6 RIOK3 DERL3 CLEC2D CDC42SE2 NUP214 EIF3H GSTK1 APBB1IP PRKCH TMSB10 EHBP1L1 JAML TRIM22 BRD7 S100A8 UQCR11 SOCS1 RPL15 RPL3 SELENOT PAK1 CCL3L1 RPS9 NCOA1 CTDNEP1 FCGR3A SCP2 SOCS3 SIPA1 MGAT4A SLCO3A1 EIF3I LTB CCL5 CYCS NDUFA1 EAF2 ZMAT1 PARP14 AKNA ARHGAP45 SRSF5 HMGN2 CYTH1 CD27 FNBP1 LSP1 MRC1 SAMSN1 IQGAP1 NR4A2 UBE2M PAG1 HNRNPM TMBIM6 S100A10 FSAF1 GNPDA1 LIMD2 MSN PNN GNG5 SH3BP2 FERMT3 HAGHL DIAPH1 APOBEC3G VAMP8 TP53INP1 FHIT PPIA RAC2 BID NAGK CHD3 HLA-DQA2 CD79B KPNB1 CTSW UBA52 SPCS2 RPL10A METRNL RHOA DDX60L S100A6 BCAP31 CD81 B2M ARPC4 PSMA2 NCF1 G0S2 ZNF431 PRMT1 UBE2D3 PPP1R9B VASP SRGN CD3D ID3 IL10RA CD53 PRKCB ANKRD26 G3BP2 EPSTI1 SF3B2 AHNAK CALM3 BRK1 GNG2 TPI1 RPL27 TRIM28 EIF4A1 PDE3B RPLP0 CNN2 MX2 POLR2L SRSF3 NBPF19 NAA38 UBB TOB1 PSAP CKLF HLA-A PLAAT4 TRIR TRAPPC1 BSG BLOC1S1 RPL13 EEF1A1 RESF1 PPP4C UBALD2 ATP5ME HCK CPPED1 BTG2 CDC42 THBS1 OCIAD2 ATP5PD HLA-DMA CCND3 UQCRFS1 NAMPT UBE2I GNPTAB RTN4 LILRB3 PIAS2 SULF2 RPL9 DUS1L H1-3 CARD16 APOL6 OAZ2 SH3BP1 RORA CD48 TNFRSF1B ARHGAP15 MORF4L1 HLA-F RPS6KA1 MYADM PER1 LACC1 RTF1 IL16 RPL36A UBE2R2 MX1 LST1 FGR NFKBID EREG PARK7 RPS27 ARPC1B RNPEPL1 LAMTOR4 SERPINA1 CCT3 PPP2R5C PPP1R15A SLA ARAP1 TRAF3IP3 ATP5MJ GPRIN3 RBM3 LILRA2 SUB1 RAN CSNK2B VPS51 CTSL CHMP4A SNAP23 FGFBP2 GTF3A REL GPR183 PLXDC2 ICAM2 NDUFA13 VAMP2 STAG3 FOS TNFSF10 ZAP70 LMO2 RUNX3 AKAP13 GRK2 MS4A4A TRMT112 SSU72 RNPS1 CDKN1A HIGD2A TBL1XR1 PCBP2 CSF1R SPRY1 HNRNPA3 CLEC7A RBCK1 TMC8 S100A11 SNX9 LAPTM5 XRCC5 FLNA GBP4 PYCARD TCF25 ORAI1 PRDX2 ACTG1 CNBP DRAP1 CD3E PLK3 COX6B1 TYMP CD33 PDK4 RBX1 PPDPF XBP1 SHISA5 RNF213 YWHAQ CTDSP1 C3AR1 COPE RPN2 ATP5F1C GLO1 LRRFIP1 YPEL2 TMC6 GAPT RARA NDUFB7 PPIF AP2M1 GMFG SFPQ PGAM1 DYNLL1 SRP9 TAP1 DUSP2 HNRNPC GNB2 PGK1 HVCN1 NONO NAPRT TNFRSF14 INTS6 MGLL SON ITM2B COA1 PET100 RASGRP1 JUND SREK1 EIF5B RASGRP2 CLEC4E RPSA OGFRL1 CD3G NLRP3 EIF1 CSK RPS2 PABPN1 EIF3L
Column: 41598_2025_17406_MOESM5_ESM.xlsx-TableS2_副本-gene

Genes (162): MRC1 SLC35E3 CTSL GNPDA1 ACP5 PDE3B PIAS2 ABHD12 FAM177B VSTM1 C3AR1 SYTL3 MGLL CYP1B1 FBXO22 GLMP STAB1 SORL1 ID3 GM2A SCML1 OCIAD2 RRBP1 RNASE6 RNF19A KLHL24 ORAI2 STAG3 ZNF397 RCSD1 GIMAP1 NIFK TARS3 CD163 YBX3 PIGBOS1 ARHGAP24 FHIT TP53INP1 HSP90B1 RPS4Y1 TRIM73 RNF115 ANKRD26 MGAT4A TBL1XR1 GATAD1 STK17A JUN TNFRSF25 SLA GPRIN3 HIF1A MS4A7 DDX39B PASK ZNF791 HSD17B4 THBS1 LGMN ARHGAP18 ALOX5AP GIMAP5 PURA MIER1 ZNF141 MAF ABCA1 GLO1 GCHFR MAML2 GAPT VSIG4 FSAF1 THAP5 FKBP5 CTSB EPB41L3 RNASE1 SELENOP SPRY1 ISG20 ZNF708 SAMSN1 YPEL2 MS4A4A NPL RNMT LPGAT1 SPPL2B ZNF91 TSPAN14 COA1 ODF2L GPNMB SNX9 PHF3 RESF1 DNASE2 RBM12B SOCS1 HAGHL PLA2G7 ZNF107 LACC1 FNDC3A TRIM52 SPOCK2 BTG1 CLN5 SKIL PLXDC2 CALR THEM4 CSF2RA ZNF652 MGAT5 KDM7A TULP4 TIFA IDH1 SMAP2 ZFP36L1 PDK4 CAMK4 RBM43 CCR7 CHD1 IL7R RUNX3 SESN1 FCGR2A ZMAT1 CD84 SYS1 TSTD1 GADD45B BASP1 FTL CARMIL1 CTSD ENG FPR3 ZNF431 GNPTAB CPM EEIG1 LIPA PPP1R14B FUCA1 LHPP RIOK3 ZBTB38 DDIT4 ZBTB16 H1-3 ADORA3 CSGALNACT1 DERL3 PIK3IP1 SHPRH DAB2
Column: 41598_2025_17406_MOESM5_ESM.xlsx-FDR_0_05-Unnamed_8

Genes (142): SPRY1 MAML2 SNX9 MGAT4A IDH1 PPP1R14B MS4A4A PLA2G7 MGAT5 SORL1 FBXO22 ZNF107 CYP1B1 FAM177B SLC35E3 ZBTB16 TULP4 GIMAP1 GATAD1 RBM43 SLA ALOX5AP TSTD1 PIGBOS1 SCML1 FHIT SMAP2 STAG3 CD84 THEM4 SHPRH SYTL3 TARS3 MS4A7 TP53INP1 CAMK4 CTSL CARMIL1 JUN TIFA FSAF1 HSD17B4 CD163 ADORA3 FUCA1 RNASE1 CLN5 GLMP SESN1 STK17A FNDC3A RUNX3 RRBP1 SYS1 TRIM73 SKIL ZNF791 SPOCK2 YPEL2 BTG1 LACC1 CSF2RA RNF115 THBS1 ARHGAP24 BASP1 GNPDA1 ZNF431 ZBTB38 PIAS2 GNPTAB MAF FKBP5 H1-3 PDE3B THAP5 RPS4Y1 C3AR1 LIPA DNASE2 ZNF91 DDIT4 GADD45B ISG20 GCHFR NIFK SOCS1 TSPAN14 TBL1XR1 RESF1 SAMSN1 RNMT CHD1 CTSB OCIAD2 HIF1A ZNF397 COA1 MRC1 GM2A YBX3 DERL3 LGMN CSGALNACT1 PASK VSIG4 RNASE6 RIOK3 ACP5 ID3 CPM GPNMB CCR7 GIMAP5 ABHD12 ENG SPPL2B ZMAT1 ARHGAP18 DAB2 FTL CTSD GPRIN3 STAB1 EEIG1 PURA DDX39B TNFRSF25 PIK3IP1 HAGHL NPL ODF2L GAPT MGLL CALR LHPP IL7R PDK4 GLO1 HSP90B1 RCSD1 EPB41L3
Column: 41598_2025_17406_MOESM5_ESM.xlsx-FDR_0_01-gene

Genes (983): CD7 TSPAN14 CANX UBXN1 ATP5MC2 CD83 GUK1 RPS25 PPP4C NDUFS6 LAT2 KRTCAP2 CIRBP BCL2A1 CCT7 RALY CYBA ATP5PD CTSB PIGBOS1 PLEKHO1 TRIM22 RPN2 RAC2 MYO1G GCH1 PASK LTB ACTN4 ARPC1B NOTCH2 SNU13 EREG DYNLL1 KLHL24 IL1B S100A6 CD163 LGMN FERMT3 HLA-DPB1 STK10 INTS6 KLRD1 STK17B NFKBIZ ID3 RAB24 TPI1 HSPA5 XBP1 EIF3L TNFAIP2 NCOR1 CRIP1 CASP8 TCF7L2 FBXW5 TMC8 ENG BTG1 CXCR4 PHIP HNRNPM CD99 CST7 SAMSN1 SH3BP5 TAOK3 CNBP ATP5F1C EHBP1L1 RASGRP2 SSU72 PSME2 RAN LILRA5 CCT3 ADCY7 PTPRC TUBA1B CDKN1A LY86 TCIRG1 ERICH1 CTSS OAZ1 ARF6 AQP3 ALDOA MBD2 RPLP0 CD48 ZAP70 FCGR2A ATP6V0E1 EIF3E PYHIN1 IRF7 PSMC5 LAMTOR5 RNASE1 CYB561A3 PRPF40A VASP CD6 RPS6KA1 RIPK2 EGR1 DDX60L MAF HSP90AB1 CSTB TNFRSF14 TSTD1 IL10RA VAMP8 LAP3 ABCA1 PYGL SRSF9 PABPC1 TMEM258 CTSL SNX2 ARID4B MT2A CD81 EFHD2 METRNL GIMAP1 SP110 CD69 JAML PELI1 PIK3AP1 ARHGAP18 FAM89B CD82 ANXA2 C1QBP SNX9 ATG3 CREB5 ANKRD11 OSCAR TRMT112 FYB1 TULP4 PDE3B DAB2 UBC SKIL CHCHD2 AP2M1 ACP5 THEMIS2 MGLL GLRX MPEG1 SAP18 FGR GMFG GNB2 BSG GIMAP5 FBXL5 SSBP3 SLC35E3 SH3BGRL3 COX6C TRIM73 GTF3A SELL ARPC2 NDUFB8 RPL27A RBM39 HLA-B EHD1 FCER1G YPEL2 RNASET2 PPP1R12A CHMP2A SELENOP ARHGAP30 PLAUR S100A11 CAPZB RPS29 NDUFS8 VAMP5 PTGIR WDR1 ADD3 ARHGAP24 SRI ANKRD26 IL17RA LAMTOR4 GATAD1 DUSP2 ZFP36L1 IDH1 KPNB1 PSMA7 TBCB ID2 MEF2C EIF4G2 EDF1 LPGAT1 ABRACL CAPZA1 CLN5 TNFAIP3 SPCS2 SCAND1 RAB3D NLRP1 MGAT4A HSPE1 SH3KBP1 PDE4B HCST TNFSF10 APRT TBL1XR1 STK17A ANXA6 C3AR1 RIOK3 TPST2 CXCL8 PNRC1 SYS1 IER5 GZMH GZMA IFI16 EAF2 RPL28 NAGK TRABD2A RPL10A TSC22D3 CLEC4E JUNB PRMT2IP CSNK1G2 BIN1 BID VSTM1 ARHGAP15 CTDNEP1 NLRP3 XRCC6 SOCS1 MYO1F LACC1 CD164 ZBTB7A ENO1 COPE HSP90B1 CYTH1 THBS1 HNRNPA1 PNN ITGAL SAMD3 ZNF107 PLXNB2 VPS51 MATK MS4A1 RABGAP1L ATP5F1A UCP2 FOXN3 UBALD2 GPRIN3 IER2 ITGB2 FGD2 ERH RHOG YPEL5 KLRB1 LST1 ELOB BZW1 KLF6 CCND3 ZNF91 RNF167 NAA38 WIPF1 GIMAP4 BST2 ZBTB38 APOBEC3G NFATC3 DIAPH1 ACTB RPSA PTPRE TBXAS1 PPP1CB NOSIP SUB1 LYL1 HIF1A OSTF1 PPP1R14B SSB HIGD2A RPL18A GBP5 RPS9 PTGER2 PDLIM2 DOCK8 FSAF1 TRA2B NKG7 EXOSC6 B2M MSN LYST CD52 FGL2 NCF1 ITM2B HLA-C TOB1 LAMTOR1 MAP3K11 ATF6B YBX3 HNRNPUL1 RTF1 RNMT CD74 RUNX3 SLC2A6 FKBP8 FCER2 XAF1 EIF4A1 NDUFC2 PIM1 DHRS7 PAG1 PPP2R5C LHPP SULF2 MOB3A RPL4 BCL2 OAS2 CALHM6 PRELID1 CTSD ALOX5 LDHA UBA52 MYL12A SRSF2 TMEM50A UBE2R2 ARL4C RARA BAZ1A PLCB2 ARHGDIB LILRB2 S100A8 DDX5 AKAP9 LRRC25 SON CCR7 PSMA4 SERF2 VPS28 NAMPT PPIF GNG5 ANXA11 CD44 PRAM1 FLT3LG NCF2 SHKBP1 PSMB8 ARL6IP5 MAP2K2 TMSB10 MIF HCLS1 CSF1R CPVL CTSW LMO2 ATG16L2 CYP1B1 ZNF397 DNAJC8 PLA2G7 SH3BP2 OTUB1 CSK GNG2 TECR CARS2 TNFSF13B CDC25B FPR3 NR4A2 CD37 LGALS2 KDM7A DDIT4 SRSF3 ZNF141 CCNL1 PLPP5 S1PR4 BRD4 COX6B1 VEGFA AHNAK SPOCK2 FIS1 NPL GLG1 HNRNPA0 LY6E FBL USP15 MCL1 ARF5 CDC42SE2 NDUFA11 TNFRSF25 HLA-F BIN2 PCBP1 ARPC5L IFITM1 NUMB PILRA TRAPPC1 PLXDC2 DUSP1 SLCO3A1 RASGRP1 RPL13A SCP2 HSP90AA1 SOCS3 HMOX2 C12orf75 CAPNS1 BTG2 GBP2 SSBP4 CCDC12 PKN1 GSTK1 CAMKK2 SLC2A4RG RPS20 FKBP11 AURKAIP1 RNPS1 IL7R RNF213 CTSC HMGN2 NMI APOBEC3C DSTN SNRPB LCK CD3E NDUFA3 SNRPF PSMB7 IFITM2 PRKCD HSD17B11 PRR13 NBEAL2 UBE2L6 RASAL3 GSTP1 CMC1 ICAM3 CHD3 GPNMB CALM1 SF3B5 GLMP PET100 CLEC12A IFI44L TPR TSC22D4 TAF10 GRK6 G0S2 REL RPS19 STAT1 ACTR3 HCK ZNF652 POLR2L RAB5IF CD300A PPP1R15A CHD4 ROCK1 SSH2 IGSF6 ATP5F1E PSMB10 KDM6B PTGS2 STAB1 OCIAD2 SPRY1 ZFP36 AIP IL32 CAPN2 ALOX5AP ARLN RNASE6 GM2A TAGLN2 S100A9 RNH1 MGAT5 ZNF708 CSTA CKLF APOL6 EIF3D SERPINA1 IER3 FUCA1 SLC11A1 HAGHL ACTG1 PRKCB DYNLT1 HLA-DRA CD3D ARF1 RRBP1 PAK1 PF4 UBE2M TMED2 LMAN2 DOK2 SYTL1 PPP1CA RORA SLA CALM3 ANKRD13D EEF2 COXFA4 TLN1 GBP4 SMAP2 HLA-E CHST15 ATP5IF1 SH3BP1 MX1 SERPINB1 PRDX5 KLRG1 NOP53 DRAP1 MAP3K3 PTPN18 IRF1 RPS6 VIM CD8A SAT1 TYMP CYFIP2 PPHLN1 BANK1 RPS27L RILPL2 COX5A NIFK TXN TMC6 EIF3A S100A10 TKT CCDC88B FNBP1 OST4 PDIA3 TAPBP PLEK TYROBP EIF3G PTPN4 SYNE1 RHOF PSMD8 RBL2 THAP5 ABHD12 LCP1 EZR RPL17 ORAI2 CORO1A ATP5F1B ARHGAP25 CD84 CITED2 CPM SPPL2B ARHGAP45 NADK SPN SLC2A3 HNRNPH1 DAZAP2 TSPO MYH9 MYL12B SKAP1 GZMM CST3 CHMP4A CASP4 DAD1 IFITM3 RBM43 EVI2A PARP14 ZNF431 NCKAP1L HSD17B4 FTL BASP1 EPB41L3 FAM177B G3BP2 FOS ICAM2 PIAS2 JAK2 TMBIM6 LITAF RAB7A IL4R COA1 STX11 DYNLRB1 RPL31 LAPTM5 TRIM52 PSMB4 IRS2 HNRNPF TREM1 ZEB2 ARRB2 RBM38 SYTL3 IDH2 RAP1B MS4A7 CD22 TMEM230 TRIM28 SELENOF RTN4 RAB27A CD300E TMED9 SUMO2 FNDC3A IL2RG ACTN1 PGAM1 LCP2 RAP1A TBC1D10C GBP1 YWHAB NUCKS1 M6PR ZNF791 MYBL1 STAT4 SLC7A7 LILRB3 HOPX XRCC5 MBNL1 CX3CR1 FPR1 CLEC7A MED4 CLEC2B MIS18BP1 ARPC5 DERL3 IQGAP1 PRDX1 GNPDA1 GPR183 MX2 LGALS1 SESN1 CSGALNACT1 GCA GZMB CFL1 IL16 SPI1 PIK3IP1 DDX39B SNAP23 HNRNPK MACF1 TCF25 GLO1 TAGAP LYN STX10 OAZ2 CD53 GAPDH CD247 ITGB1 APMAP TWF2 ARPC4 CLIC1 RPS2 SECTM1 PPDPF SELPLG SHISA5 RIPOR2 TAX1BP1 FCN1 DNASE2 HLA-DQA2 ICAM1 TMBIM4 CTDSP1 HLA-DPA1 EIF4H NAPRT TMEM154 EIF4A2 C19orf38 OAS1 SIGIRR TP53INP1 PPIA FBXO22 ITGA4 CASP1 LIMD2 PTP4A2 TPM3 SRP14 ARPC3 UBE2L3 PLK3 TMEM59 STAT2 SHPRH FCGR3A ZFP36L2 MNDA SLC25A3 ACAP1 PPP1R18 EPSTI1 ARAP1 EIF3I CALR MS4A4A VPS29 NFKBIA TAP1 VNN2 BRK1 MIER1 CD3G RPL3 MTDH SF3B2 CPPED1 CARD16 GZMK RPL37 TNFRSF1B RPS11 EIF5A ODF2L RGS2 LILRA2 CFP VSIR RGS19 PARK7 ITGB7 TAF7 METTL9 NRGN PABPN1 STAG3 UBB SYNE2 HLA-DMA LYZ GAPT VSIG4 GNLY VAMP2 CD79B SRP9 RPL21 MYD88 MAP4K4 HLA-A IK CD63 SUN2 PMAIP1 PSME1 CARMIL1 ANXA1 IFI6 CPNE1 CD27 NDUFA2 NCOA1 HSPA8 STK24 SRGN NDUFB10 DNAJB1 RCSD1 CCDC85B BOD1L1 GCHFR UTRN JUND CCNY NFKB2 GNAI2 EIF1 ZYX LIPA ISG15 CD14 ARL6IP1 FGFBP2 THEM4 RPL13 CNN2 PRDX2 RPL15 GADD45B PSMB9 GHITM EVI2B BLOC1S1 NLRC5 SIPA1 UNC93B1 TMEM259 ADGRE5 PDK4 SMIM26 CAP1 EID1 NDUFB7 NDUFB2 LSP1 OPTN APBB1IP PRF1 PRKCH ARHGAP27 MOB1A CUTA EIF3H RNF19A DDX21 ATP5MF URI1 PIP4K2A PSMB1 MAML2 ISG20 WAS NDUFB1 TRAF3IP3 ANKRD44 OGFRL1 MYL6 SELENOT YWHAZ GNPTAB CAMK4 FLI1 TIFA RBCK1 NDUFA13 ATP5MC3 RPL9 HLA-DRB1 NUP214 HVCN1 AKNA FMNL1 GPBAR1 PSMA2 CSRNP1 MYADM RNF166 CDC42 COX8A CFD CALM2 RPL37A LRRFIP1 COTL1 CSF3R PHF3 PDLIM1 YWHAQ ANP32E EEF1A1 SMC3 JUN ENSA LYAR CSNK2B SCPEP1 KLF2 CD33 CLEC2D FHIT COMMD7 CHD1 PFN1 ZNF467 IFI35 PLAC8 UBE2I EMP3 RPS18 IQGAP2 PSAP CIB1 DBI AKAP13 BRD7
Column: 41598_2025_17406_MOESM6_ESM.xlsx-TableS3_exposure_dat-Unnamed_15

Genes (985): ZNF141 HSPA8 G0S2 YBX3 REL LGALS1 ARL4C ADD3 FLI1 LIPA FAM177B ARF1 LMO2 COX8A MS4A4A EVI2A NR4A2 SRP14 CTSL PIK3IP1 UBA52 NDUFS6 PNN RNPS1 ACTG1 ARPC2 CAPZA1 SCP2 PLAUR DDX5 FGL2 RPL21 CXCL8 GNPTAB INTS6 ANXA2 COA1 PFN1 NOSIP PIGBOS1 MYBL1 RILPL2 EIF5A ENO1 VAMP2 ALOX5AP CD37 SUB1 PIM1 ARLN ARF6 CHST15 OGFRL1 SLC2A3 HSPA5 CKLF RPL4 FGD2 NLRP1 AKNA FSAF1 PAK1 PRDX1 CSNK1G2 PSAP KLRB1 TECR HNRNPA0 CCR7 KLF6 TNFAIP2 EIF3G PRF1 ITGAL RPL3 CTSB CPNE1 OAZ1 PDLIM1 TLN1 RASGRP1 ATP5F1B MAP4K4 OST4 PLCB2 LITAF CFP IRS2 APMAP MBD2 ZNF652 LST1 CTSD S100A11 UBE2L3 TMEM230 CLEC7A UBALD2 PRMT2IP CALM1 TNFAIP3 CD300A CIRBP PSME1 LAMTOR5 GTF3A FHIT SRSF3 SNRPF CD300E BZW1 GCA PLEK RBM39 PELI1 APOL6 EPB41L3 STK24 VSIR NFKB2 DDX60L UBE2L6 NDUFS8 PET100 FCGR2A GPNMB SAMD3 DBI HOPX NCOR1 PHF3 RPL13 CORO1A SLC11A1 GZMH RPL15 RPS20 TBC1D10C SELPLG MX1 CAMKK2 MPEG1 MYO1F CYB561A3 CD74 PDK4 CPM RPL18A ERH KRTCAP2 CD53 JUN RARA CARMIL1 SPRY1 STAT2 ATP5F1C ENG NAGK PF4 HVCN1 PTGER2 AHNAK PSMC5 EIF4G2 ANP32E EPSTI1 CAP1 MTDH BASP1 VPS28 NUMB CST7 BCL2 FLT3LG BRD4 SH3BP1 KLHL24 ARHGAP18 TMEM258 ITGA4 SAP18 MGAT5 THEMIS2 CIB1 LYL1 FNDC3A IQGAP2 LY86 ODF2L ZBTB38 ANKRD11 RNF167 TNFRSF14 CHD1 CYTH1 PSMB1 PRR13 BIN2 GAPT HNRNPF OTUB1 VSTM1 PPP2R5C RAB3D VPS29 TREM1 OSTF1 TMBIM4 ATP5MC3 ZNF397 LILRB2 KDM6B PSMB10 IFI44L TRAPPC1 ACAP1 COTL1 NLRP3 CCND3 KLRD1 ANKRD44 TRIM28 PKN1 LDHA CREB5 CNBP MAF LAMTOR1 SLC7A7 GBP1 CAPZB CAPNS1 CX3CR1 ARHGAP27 BLOC1S1 IER5 FGFBP2 IL4R PTPRE CD99 BRD7 AURKAIP1 NFKBIZ CNN2 TAX1BP1 GZMM RAB5IF TPM3 LGMN EEF2 RPSA TMED2 RAB24 YWHAQ DERL3 GIMAP5 ELOB SF3B2 RPL37A CSK IGSF6 CHMP4A PTPN4 SPOCK2 WIPF1 HLA-F CD83 SH3BP5 SRSF9 JAML DYNLRB1 SF3B5 CAST MIS18BP1 HLA-B GBP4 PIAS2 OSCAR ATF6B MGAT4A PMAIP1 COX6C DNASE2 PSMD8 STAT1 SIGIRR CCT3 MGLL TSC22D4 MSN ATP5PD ZAP70 SUMO2 LACC1 FKBP11 PRAM1 CLEC12A RAC2 SON EIF3I CCNL1 VASP PLXDC2 LHPP CD82 PABPC1 MYD88 IRF7 PLEKHO1 PSMB4 SLC35E3 BSG ZFP36L1 S100A6 EIF1 MYH9 MX2 VIM ATG16L2 APOBEC3G EEF1A1 TYMP ACTN1 SOCS1 CPVL GRK6 FKBP8 VAMP5 PRDX5 CALR STK17A HCLS1 CPPED1 FCGR3A IFITM3 TRIM52 CTSS HLA-C EIF4A2 GAPDH PABPN1 ARPC1B RBM43 DUSP1 IFITM2 ARHGAP30 CARD16 SRGN THBS1 NFKBIA NUCKS1 ATP5F1A SHKBP1 CLEC2D CD27 LYST PYHIN1 TRIM73 NDUFA11 ITGB7 LAP3 LILRA5 AQP3 OAZ2 CD81 TRMT112 NADK ARPC4 CCDC85B FTL USP15 PLAC8 FGR JUNB ISG20 M6PR GZMB TSC22D3 CTDSP1 RPS11 ARPC3 EHBP1L1 MACF1 TMED9 HIF1A TMSB10 RAB7A YPEL2 RPL17 TCIRG1 THAP5 HLA-DRB1 RPN2 TAF10 MEF2C HNRNPM PPP1CB HLA-DQA2 RNASE6 URI1 PLK3 ANXA6 METRNL CARS2 G3BP2 COXFA4 FBXL5 DYNLT1 TXN CMC1 PTGS2 FCN1 UNC93B1 ANKRD26 EAF2 CSNK2B SCPEP1 NBEAL2 PRKCB TMC8 LAMTOR4 RCSD1 EIF3E ORAI2 CD14 LCK ARF5 STAB1 ITM2B VNN2 C12orf75 ZNF107 NPL RAP1A COX5A GPRIN3 TPI1 GPBAR1 RIPK2 ARHGDIB MOB3A CFD PPP1R14B ANKRD13D CASP4 TPR NDUFC2 ABHD12 HSD17B4 NDUFB10 CD63 SHPRH PPP1CA BAZ1A RNF19A SUN2 HIGD2A SULF2 OAS2 ICAM3 DAD1 KLF2 FERMT3 CTSC RNH1 ADGRE5 DUSP2 LRRFIP1 COX6B1 OPTN CD79B WAS CYFIP2 IER2 ICAM1 PASK DSTN PSMB7 MCL1 ZFP36 CLEC2B PDE3B HAGHL IL1B ATP5IF1 NCF2 GIMAP4 RPL37 VAMP8 TBXAS1 FCER1G ZNF91 FYB1 GCH1 SCAND1 CDC42 AKAP13 SYNE2 CRIP1 METTL9 PHIP LY6E BOD1L1 RABGAP1L DYNLL1 UBE2I AIP SLA FUCA1 TCF25 RTF1 HLA-DMA LTB MIER1 SLC2A6 GZMA UBC XAF1 TPST2 TWF2 RBL2 CSGALNACT1 GATAD1 RUNX3 TAPBP NFATC3 SH3BGRL3 HLA-A MAP2K2 PSMA2 ISG15 CHCHD2 ZNF431 NOP53 GM2A CD247 BCL2A1 MIF BIN1 RNF166 RGS19 ALOX5 SRP9 ZNF467 HSP90AA1 PSMB8 GLO1 RIOK3 TAGAP CLEC4E BID PNRC1 SPPL2B PRELID1 JUND LYAR BRK1 VSIG4 SH3BP2 PPHLN1 SMIM26 PAXX IDH2 NKG7 DOCK8 DAZAP2 ARAP1 EDF1 PRDX2 RPL27A TSPO PPP1R12A ATP6V0E1 HNRNPK CHMP2A ARID4B SNX9 IL2RG HSP90AB1 RTN4 S100A9 MATK CASP8 RHOG DNAJC8 HNRNPH1 IFI16 TNFRSF25 SPCS2 RPS18 SYTL3 RPS19 MED4 EVI2B CD48 CCDC88B EXOSC6 CCT7 SNU13 PRKCD UTRN NUP214 PRPF40A DDX21 HMOX2 IFITM1 SMAP2 CALM3 SH3KBP1 TBCB EFHD2 EIF3D XBP1 CCNY IL17RA NCKAP1L ARHGAP24 PARK7 CAMK4 VPS51 FNBP1 SSBP4 APRT STAT4 SSBP3 CST3 ZYX TMC6 HNRNPA1 TYROBP IRF1 SPI1 TAOK3 AP2M1 SECTM1 HSD17B11 ARHGAP15 PPDPF RORA FMNL1 UBE2M NDUFA13 TAGLN2 KLRG1 APOBEC3C CYP1B1 RAN ANXA1 PLPP5 TNFRSF1B IDH1 PDE4B SHISA5 SESN1 SRI RPL28 DAB2 MS4A7 MYL6 RNASET2 PAG1 SMC3 LRRC25 ARHGAP45 GLMP CXCR4 RPS9 TRA2B NMI ACTR3 RBM38 ID3 FIS1 TMBIM6 HLA-DPB1 ERICH1 TAP1 CLIC1 KPNB1 ARHGAP25 SLCO3A1 PIP4K2A MNDA ARPC5 ANXA11 RAP1B DDX39B GNB2 RBCK1 SELENOT TRIM22 EGR1 MYO1G S1PR4 STK10 TSPAN14 RPL31 GHITM HLA-DRA CHD4 PPP4C GNPDA1 CSTA GPR183 ARL6IP1 CD164 LCP2 MBNL1 LIMD2 MT2A ABCA1 NOTCH2 SOCS3 TRABD2A TCF7L2 PTPRC SLC2A4RG WDR1 SYNE1 CD33 PTGIR ATG3 OCIAD2 SNRPB PPIA NDUFB7 YWHAB RPL9 RNASE1 KDM7A HNRNPUL1 SPN NDUFB2 C1QBP GNLY RIPOR2 BTG2 SERF2 SELENOF PSME2 FBXW5 ID2 ACP5 HCK CTDNEP1 CDC42SE2 HMGN2 GSTP1 FPR1 LPGAT1 STX10 UBB TMEM50A CYBA NDUFA3 SP110 MS4A1 CHD3 RGS2 S100A8 RPS29 RPS2 GUK1 NAA38 NDUFB1 ADCY7 NDUFB8 CD69 ROCK1 DOK2 RPL13A MYADM YPEL5 SSB S100A10 XRCC6 IL16 PDLIM2 LAPTM5 B2M GZMK TMEM259 CLN5 HLA-E TMEM59 GNG5 PTP4A2 IQGAP1 MYL12B IL32 RASAL3 EIF4H PPP1R15A ARPC5L CTSW DRAP1 BTG1 NAMPT FPR3 CFL1 CANX LILRB3 FBL CDC25B NRGN TP53INP1 CDKN1A BST2 CD6 CUTA VEGFA EIF3A CSF1R PCBP1 FCER2 LMAN2 ITGB2 POLR2L ZBTB7A COMMD7 EIF3L PARP14 PLXNB2 DIAPH1 PGAM1 CD44 HSP90B1 LAT2 OAS1 CALM2 EZR SKIL SELL TOB1 MAP3K3 RRBP1 MYL12A EHD1 RPS27L DHRS7 CASP1 ZNF791 BANK1 EIF4A1 CD3G TRAF3IP3 MAML2 TBL1XR1 SELENOP IFI35 C19orf38 EREG STX11 UBXN1 ATP5F1E TNFSF10 GIMAP1 ZEB2 PPP1R18 SKAP1 TULP4 NDUFA2 RALY ABRACL DNAJB1 GLG1 C3AR1 RPS6 CALHM6 FOS SRSF2 SSU72 CD3D HCST CD3E ZNF708 IL7R LGALS2 TNFSF13B ARL6IP5 RNF213 TAF7 TMEM154 LCP1 EIF3H PSMB9 SERPINA1 HSPE1 GMFG IFI6 XRCC5 CSF3R NLRC5 CD84 CD52 SERPINB1 THEM4 PSMA4 RNMT CD22 GLRX RPS25 RPL10A IER3 CD163 TKT CCDC12 LYZ ARRB2 SNX2 CD7 CSTB TUBA1B FOXN3 GSTK1 ATP5MC2 YWHAZ NIFK UBE2R2 MOB1A SLC25A3 GBP5 CITED2 TSTD1 RPLP0 PSMA7 COPE GADD45B GCHFR UCP2 LILRA2 ACTN4 NAPRT TIFA SYS1 PDIA3 PTPN18 PYGL PRKCH PILRA DDIT4 CD8A ITGB1 FAM89B ICAM2 AKAP9 GBP2 RAB27A ATP5MF APBB1IP STK17B EMP3 PLA2G7 PPIF SIPA1 STAG3 IL10RA RPS6KA1 PIK3AP1 FBXO22 ZFP36L2 RASGRP2 GNAI2 NCF1 SAMSN1 EID1 GNG2 SNAP23 LSP1 LYN RHOF CSRNP1 NCOA1 ENSA SYTL1 IK ACTB SAT1 SSH2 MAP3K11 HLA-DPA1 CAPN2 JAK2 ALDOA
Column: 41598_2025_17406_MOESM6_ESM.xlsx-TableS3_exposure_dat-Unnamed_16

Paper: PMC12394393
